Gene lists read by software from the paper's tables and supplementary files (Rummagene). Names were converted to human gene symbols, whatever the organism studied; row order is not kept.

Genes (13): HPGDS PTPRG CLEC7A IFI44L NAMPT IL4R CACNG8 LMO2 SLC25A33 NRP2 CH25H CMKLR1 GALR1
Column: elife-90214.nxml--HGNC; elife-90214.nxml--ensembl_id
Caption: We also performed pseudobulk DE on our reprocessed data and found 16 unique DEGs (**Table 4**)  The differentially expressed genes from our reanalysis using the reprocessed data and pseudobulk differential expression approachGALR1IFI44LIL4RNAMPTNRP2LMO2CH25HCACNG8PTPRGHPGDSSLC25A33CLEC7ACMKLR1RP11-202G18.1RP11-552D4.1RP11-13N12.1

Paper: PMC10695556
